Paper: PMC10651065 (part 1 of 2)
Source: Rummagene, which extracts columns of genes from supplementary tables. Genes are given as human symbols even where the study used another organism, and not in the table's order.

Column: tables1_ioad103.xlsx-Heart_ClusterA-Symbol
Caption: from one organ than in the samples from the other two organs (Figure 1, **Table S1**)  Click here for additional data file
Genes (495): ABCC9, ABHD11, ABHD2, ABHD4, ABI3BP, ACBD6, ACO2, ACTA1, ACTN1, ACTN2, ACTR1A, ACTR1B, ADAMTSL4, ADAMTSL5, ADARB1, ADCY4, ADIRF, ADORA2A, AGAP3, AGL, AGTRAP, AK2, AKAP6, ALDOA, ALPK2, ALPK3, ANKRD23, ANO6, ANXA2, AP2B1, APH1A, APOBEC2, AQP1, AQP7, ARHGAP44, ARHGEF10L, ARHGEF4, ARHGEF7, ARID5A, ARL10, ARL6IP5, ARMH1, ASB18, ASB2, ATF3, ATP1A1, ATP1B4, ATP5MC1, ATP5MK, ATP5PF, ATP5PO, BAG3, BAIAP2, BAK1, BCAR1, BCL6B, BCL7C, BGN, BSG, CA14, CACNA1H, CACNB2, CAND2, CAPN2, CASQ2, CAV1, CAVIN1, CAVIN3, CCDC141, CCDC158, CCDC69, CD151, CD36, CD81, CDH13, CDIP1, CDKN1A, CEMIP, CEND1, CERS4, CFAP161, CFL2, CGNL1, CHCHD10, CHD5, CIAO2B, CKMT2, CLEC3B, CLIC4, CNN1, COMMD3, COMTD1, COPS6, COQ8A, CORIN, CORO2B, CORO6, COX10, COX5B, COX6B1, COX6B2, COX7A1, COX8A, COXFA4, CPT1B, CPXM2, CRACR2B, CREB5, CRIP1, CRIP2, CRTC3, CRYAB, CS, CSRP1, CSRP3, CST3, CTDNEP1, CTNNA3, CTSB, CWC27, CYB5R2, CYC1, DAPK3, DBNDD2, DCTN3, DDAH1, DDIT4, DGKZ, DIPK1B, DLC1, DLL4, DMAC2, DMD, DMPK, DRAP1, DRC11L, DRC3, DUSP14, DYNLRB1, DYSF, ECSCR, EEF2, EFCC1, EFHD1, EGFL7, EGLN3, EIF4EBP1, EMC10, EMILIN2, ENO3, ENPP6, ENTREP1, EPN3, ETFDH, ETFRF1, EVA1C, FAHD1, FAM162A, FAM229B, FAM81A, FAM89B, FBXO40, FLNB, FLNC, FRMD5, FRZB, FSTL3, GABARAP, GABBR2, GABRB1, GAPDH, GAS6, GATA6, GBA2, GEM, GJA4, GJA5, GNAI2, GNAO1, GNB2, GOT1, GOT2, GRK5, GYS1, HABP4, HADHB, HAUS7, HCFC1R1, HEBP2, HIPK3, HK3, HRAS, HSPB1, HSPB2, HSPB7, HSPB8, HSPE1, IDH3B, IFI27L2, IGFBP7, INAFM2, INHBA, INKA2, INPP5A, IRX2, IRX4, ITGA1, ITGA5, JPT1, JUP, KANK3, KCNE1, KCNJ8, KCNQ5, KDELR1, KIF25, KLF2, KLHDC3, KLHL32, KLHL41, LARP4B, LDB3, LDHA, LDLRAD4, LIMK2, LMNA, LRIG1, LRRC10, LRRC66, LRRFIP1, LRRFIP2, LTBP2, LYNX1, MACROD1, MADD, MAP3K3, MAP3K5, MAPKAPK3, MDH2, ME1, MEF2D, MFSD6L, MGARP, MGMT, MGST3, MICAL3, MLPH, MMP15, MRPS24, MSN, MSRB3, MTFR1L, MTUS2, MYADM, MYBPC3, MYH6, MYH7, MYH7B, MYH9, MYL2, MYL3, MYL4, MYL9, MYLK3, MYO15B, MYO16, MYO18A, MYO18B, MYO1C, MYO1E, MYOCD, MYOM3, MYOZ1, MYRF, MYZAP, NAT14, NDUFA11, NDUFA13, NDUFA3, NDUFA5, NDUFA6, NDUFA8, NDUFAB1, NDUFB1, NDUFB10, NDUFB4, NDUFB8, NDUFS3, NDUFV2, NEBL, NEURL2, NEXN, NFKB2, NIBAN1, NKIRAS1, NKIRAS2, NKPD1, NMNAT2, NPR3, NR4A1, NRAP, OLFML2A, ORAI2, P2RY2, PAK4, PALM2AKAP2, PALMD, PAM, PARM1, PDE4DIP, PDE8B, PDK4, PDLIM1, PDLIM5, PEBP1, PEBP4, PEX19, PFKP, PGAM2, PHLDB1, PICK1, PIK3IP1, PKIA, PKIG, PKP2, PLCD1, PLD1, PLD3, PLEKHA6, PLEKHA7, PLEKHF1, PLK2, PLPP7, PLTP, PLXND1, PODXL, POMC, POPDC2, POPDC3, POU2AF1, PPARGC1A, PPIP5K1, PPM1F, PPP1R3B, PPP2R1A, PPP2R3A, PRKAA2, PRKACA, PRKAG2, PRR19, PRRT4, PSD, PSENEN, PTGER3, PTGES2, PTP4A3, PTPA, PUM3, PVR, PYGB, RAB3A, RAP1GDS1, RASIP1, RBM20, RBM24, RBPMS, RBPMS2, RCAN1, RCAN2, RCSD1, RGS6, RGS7BP, RIPOR2, RNF157, RNF183, RNF207, ROM1, RRAD, RRAS, RTL8C, RYR2, S100B, SALL3, SAMD4B, SCHIP1, SCN5A, SCNN1D, SCUBE2, SDHB, SELENOW, SERPINE1, SETD7, SGIP1, SH3KBP1, SH3RF2, SHISA4, SIK1, SLC16A1, SLC25A4, SLC39A8, SLC4A10, SLC6A17, SLC8A1, SLCO2B1, SMG5, SMOC1, SMTNL2, SMYD1, SNAP91, SNAPIN, SNX21, SOD3, SORBS2, SPACA9, SPAG16, SPAG7, SPARCL1, SPOCK2, SPON1, SRL, SRPK3, SSH2, ST6GALNAC2, ST6GALNAC4, STARD13, STAT4, STOM, SUCLG1, SYN1, SYNC, SYNGR2, SYT7, TACR3, TAGLN, TCAP, TESC, TFEB, TGFB1I1, TM4SF1, TMEM163, TMEM182, TMEM252, TMEM38A, TMEM51, TMEM88, TMX2, TNFRSF12A, TNNC1, TNNI1, TNNI3, TNNI3K, TNNT2, TNNT3, TOB2, TOMM7, TPM1, TPM2, TRAPPC1, TRDN, TRIB1, TRIM47, TRIM55, TRIM63, TRIP10, TTC7B, TTLL1, TUBA8, TWF2, TXLNB, UBE2E2, UBL4A, UQCC5, UQCR10, UQCR11, UQCRC1, USP2, VAMP5, VAPB, VASP, VCL, WDR1, WFDC1, WFS1, WNK1, WSCD2, XG, XIRP2, YWHAH, ZCCHC24, ZFAND5, ZFP36L2, ZNF219, ZNF358, ZNF629, ZNF672

Column: tables1_ioad103.xlsx-Gonad_ClusterB-Symbol
Caption: from one organ than in the samples from the other two organs (Figure 1, **Table S1**)  Click here for additional data file
Genes (1233): AACS, ABCA2, ABCC5, ABI2, ACOT7, ACTG1, ACTL6A, ACVR2B, ADAM10, ADAM12, ADAM33, ADAMTS16, ADAMTS19, ADCY2, ADD3, ADGRB2, ADGRL1, ADNP, ADNP2, AEBP2, AFAP1, AFDN, AGO1, AGO3, AGO4, AGPAT4, AKAP11, AKAP12, ALCAM, ALDH1A2, ALG10, ALG13, ALG9, AMN1, AMOT, ANGEL2, ANGPT4, ANKFY1, ANKIB1, ANKLE2, ANKRD10, ANKRD16, ANKRD17, ANKRD24, ANKRD46, ANKRD6, AP1G1, AP1S1, AP3B2, AP5M1, APBB3, APP, ARFGEF3, ARHGAP12, ARHGAP32, ARHGAP42, ARHGEF28, ARHGEF3, ARHGEF40, ARID1B, ARID2, ARL5B, ARL6IP1, ARMC10, ARMCX1, ARMCX2, ARMCX3, ARMH4, ARRDC4, ARSH, ASB3, ASCC1, ASH2L, ATF2, ATIC, ATN1, ATP2B1, ATP2C1, ATP8B2, ATRNL1, ATXN2, ATXN7L3B, AVL9, AXDND1, AXIN2, B4GALNT3, B4GALNT4, B4GALT4, BACE2, BACH2, BASP1, BBS4, BBS7, BBX, BCL2L12, BDH1, BFSP1, BICC1, BICRAL, BIRC2, BLTP2, BMF, BMP1, BMPR1A, BMPR1B, BMPR2, BNIP2, BOC, BRD1, BRINP3, BRSK1, BRWD1, BRWD3, BTBD3, BTBD7, BTBD8, BUB3, C2CD5, CA11, CABCOCO1, CACHD1, CACNA1A, CACNA1G, CACUL1, CADM1, CALCRL, CALM2, CALR, CAMSAP2, CAPRIN1, CAPRIN2, CASC3, CASD1, CASK, CASP2, CASP3, CBARP, CBFA2T2, CBFB, CBL, CBX1, CBX2, CBX5, CBY1, CC2D2A, CCAR2, CCDC102A, CCDC184, CCDC191, CCDC28A, CCDC39, CCDC77, CCDC88A, CCDC90B, CCN4, CCNJL, CCNT2, CCT2, CCT3, CCT6A, CCZ1, CD302, CD320, CDC42BPA, CDC42SE1, CDC7, CDCA7, CDCA7L, CDH11, CDH24, CDH3, CDK13, CDK14, CDK17, CDK2, CDK4, CDK8, CDV3, CELSR2, CEP170, CEP68, CEP70, CERS1, CERT1, CETN2, CFAP44, CFAP69, CHAMP1, CHD9, CHMP4C, CHN1, CHST2, CHSY1, CHTOP, CHUK, CIB2, CLMP, CLOCK, CLSTN1, CMTM3, CNEP1R1, CNKSR3, CNMD, CNN3, CNOT1, CNOT6, CNTLN, COG2, COL11A1, COL12A1, COL16A1, COL1A1, COL1A2, COL26A1, COL2A1, COL5A2, COL8A1, COL9A3, COLEC12, COPA, COPG2, CPAMD8, CPD, CPE, CPLANE1, CPXM1, CRABP1, CRB2, CRMP1, CRYBG3, CRYZL1, CSDE1, CSNK1G3, CSNK2A1, CSNK2A2, CSTF3, CTBP2, CTDSP2, CTNNA1, CUL4B, CXCL12, CYB5B, CYB5D1, CYFIP1, CYP27A1, CYP27C1, CYYR1, DAAM2, DACH1, DACT3, DBN1, DCAF8, DCC, DCHS1, DCLK1, DCTN4, DDB1, DDHD2, DDR2, DDX1, DDX17, DDX39B, DDX3X, DDX42, DDX47, DDX5, DDX50, DFFB, DHX29, DHX36, DHX40, DHX9, DIDO1, DIMT1, DIP2C, DIS3L, DLG1, DMTF1, DMXL2, DNAAF4, DNAJC18, DNM1, DNMT3A, DOCK1, DPY19L4, DPYSL2, DPYSL4, DRC4, DTNA, DYNC1LI1, DYNC1LI2, DYNC2H1, DYNC2I1, DYNC2LI1, DYRK1A, DZIP1, E2F3, EBF4, EBI3, EEF1AKMT2, EFCAB7, EFEMP1, EFNA2, EFNB1, EFS, EHMT1, EIF2AK3, EIF3M, EIF4A1, EIF4A2, EIF4A3, EIF4G2, EIF4G3, EMILIN3, EML1, EML4, EML5, EMSY, ENAH, EPB41L1, EPB41L2, EPB41L5, EPHA7, EPM2AIP1, EPS8L1, ERBIN, ERGIC2, ERLIN1, ETV1, ETV4, EVC, EXOSC1, EXT2, EYA1, EYA4, FAIM, FAM117B, FAM120A, FAM135A, FAM168B, FAM169A, FAM171A1, FAM171B, FAM184A, FAM53C, FAM91A1, FANCL, FANK1, FAP, FAR1, FARP1, FAT4, FBLIM1, FBN2, FBN3, FBXL17, FBXL19, FBXL20, FBXO11, FBXW12, FCHSD1, FGFR1, FGFRL1, FKBP14, FKRP, FLRT2, FNBP1L, FNBP4, FNDC3A, FOXJ3, FREM1, FRMD6, FRRS1, FSD1L, FSTL1, FUBP1, FUBP3, FUS, G3BP1, GABPB1, GALNT17, GALNT18, GATAD2B, GCFC2, GDI2, GFM2, GFPT1, GJA1, GLI2, GLI3, GLMN, GLS, GLT8D1, GLT8D2, GLYR1, GMFB, GNA13, GNPDA2, GNPTAB, GOLM1, GOPC, GPR137B, GPR173, GPSM1, GPT2, GRB14, GREB1, GRIA1, GRN, GSK3B, GTF2I, GTF2IRD1, GTF2IRD2, GTF3C2, GVQW3, HARS2, HBP1, HDAC2, HEATR3, HELLS, HERC2, HLF, HLTF, HMCN1, HMG20A, HMGA2, HMGN2, HMGN3, HNRNPA1, HNRNPA2B1, HNRNPA3, HNRNPC, HNRNPDL, HNRNPK, HNRNPL, HNRNPLL, HNRNPR, HNRNPU, HP1BP3, HS6ST2, HSDL1, HSF2, HSP90AA1, HSP90AB1, HSPA14, HSPA4, HSPA4L, HUNK, IARS2, ICE2, ID2, ID4, IFIT5, IFT140, IFT38, IFT52, IFT56, IFT70A, IFT74, IFT81, IGDCC3, IGDCC4, IGF2BP2, IGFBP2, IGFBP5, IGFBP6, IGLON5, IGSF9, IL17RD, ILF2, ILF3, IMPACT, IMPG2, INO80D, INPP4A, INSRR, IP6K2, IRAK4, IRS4, IST1, ITCH, ITGA8, ITGA9, ITGB1, ITM2C, IVNS1ABP, JADE1, JADE3, JAKMIP2, JAKMIP3, JKAMP, JMJD1C, JPT2, KALRN, KANK4, KANSL2, KAT6B, KAT7, KAZN, KCNE4, KCNE5, KCNH1, KCTD15, KCTD17, KDM3A, KDM3B, KDM5B, KDR, KHDRBS1, KHDRBS3, KIAA0408, KIAA1191, KIAA1328, KIAA1549L, KIAA1958, KIDINS220, KIF26B, KIF3A, KIF3B, KIF7, KIFBP, KIRREL1, KLC1, KLC2, KLC4, KLHDC10, KLHDC2, KLHL17, KLHL5, KLHL9, KMT2A, KMT5B, KPNA2, KPNA3, KRAS, L1CAM, LAMA1, LANCL1, LATS1, LCORL, LENG8, LEPROTL1, LGI2, LGR4, LHFPL2, LIMA1, LIMCH1, LMBR1L, LMLN, LPAR1, LPAR2, LPCAT1, LPIN1, LRCH2, LRCH3, LRFN5, LRIG2, LRIG3, LRP12, LRP8, LRPPRC, LRRC27, LRRC41, LRRC42, LRRC49, LSAMP, LSM14A, LSM14B, LTA4H, LURAP1, LZTFL1, M6PR, MACROH2A2, MAGOHB, MAOA, MAP3K2, MAP3K21, MAP4K3, MAP4K4, MAPK11, MAPK8, MAPK8IP1, MAPK9, MARCKSL1, MARK1, MARVELD2, MAT2B, MATR3, MAU2, MBD4, MBD5, MBIP, MBOAT1, MBOAT2, MBTD1, MCMBP, MDGA2, MDH1B, MDM4, MEAF6, MECOM, MED14, MED4, MED6, MEIS1, MEIS2, MEIS3, MEOX1, MESD, MEST, METTL14, METTL6, METTL9, MEX3B, MEX3C, MEX3D, MGA, MGAT4B, MIPEP, MIPOL1, MLLT3, MLLT6, MMD, MME, MMP11, MMP16, MORF4L1, MORN1, MPDZ, MRNIP, MSANTD2, MSH2, MSH4, MTCL2, MTMR2, MXRA8, MYL6B, MYO1B, MYO9A, NAA35, NAALAD2, NAE1, NAP1L1, NAPB, NCAM1, NCBP3, NCKAP1, NCOA3, NDFIP2, NDUFS1, NEK1, NEK8, NEO1, NFAT5, NHS, NHSL2, NIN, NIPA1, NIPBL, NKD1, NLGN2, NLRX1, NONO, NOTCH2, NOTCH3, NPEPPS, NPM1, NPNT, NR2C2, NR2F1, NR3C1, NRK, NRP1, NRP2, NSUN3, NT5C3B, NTN1, NTNG1, NUDT10, NUF2, NUP155, NUP35, NXPE3, NYNRIN, OCIAD1, OGA, OGFRL1, OGT, ORC2, ORC4, OSBPL9, OTUD4, OXSR1, P3H2, PACC1, PACRGL, PAFAH1B1, PAFAH1B2, PAG1, PAICS, PAK1, PAK3, PAN3, PAPPA, PAPSS1, PARD6G, PAXBP1, PBRM1, PBX1, PBX2, PCDH18, PCGF3, PCLO, PCNP, PCNX1, PCNX2, PDE11A, PDE1B, PDE3B, PDE7A, PDGFRA, PDIA6, PDZD4, PDZRN3, PEX3, PFN2, PGLS, PGM2, PGRMC1, PHACTR2, PHC1, PHF11, PHF14, PHF2, PHF21A, PHIP, PHKA1, PHKB, PHLDB2, PHLPP2, PIEZO2, PIGG, PIGS, PIK3C2A, PIK3C3, PIK3R3, PIP4K2C, PIP5K1A, PITPNA, PITPNB, PJA1, PKD2, PKDCC, PKNOX1, PKP4, PLCB4, PLCG1, PLEKHA1, PLEKHA8, PLEKHB1, PLOD2, PLPPR3, PNISR, PODN, POGLUT2, POGZ, POLB, POLR3D, POMGNT2, POSTN, PPFIBP1, PPIP5K2, PPP1R9A, PPP2CB, PRKACB, PRKAR1A, PRKCI, PRKRA, PRMT5, PRPF3, PRPSAP2, PRR7, PRSS23, PRSS38, PSEN1, PSIP1, PSMC6, PSMG2, PTBP2, PTGFRN, PTK2, PTK7, PTPN13, PTPRA, PTPRG, PTPRS, PUM1, PWP1, QRICH1, QSER1, QTGAL, QTRT2, RAB14, RAB22A, RAB34, RAB6A, RAB9B, RABGAP1, RACK1, RAD1, RALGAPB, RALYL, RAPGEF2, RARB, RARG, RASA1, RASA2, RASSF4, RAVER2, RBBP7, RBFOX2, RBFOX3, RBM12B, RBM14, RBM23, RBM41, RBM45, RBM4B, RBMS3, RBMX, RC3H2, RCBTB2, RCOR1, RECK, RERE, REST, REV3L, REXO5, RFC5, RFLNA, RFLNB, RFX7, RGS12, RHOF, RIC1, RIC3, RIC8B, RICTOR, RIMKLB, RIN2, RIOX2, RLIM, RNF130, RNF144A, RNF2, RNMT, RNPC3, ROBO1, ROR2, RORA, RPA1, RPAP2, RPGRIP1L, RPL10, RPL13A, RPL22L1, RPL3, RPL4, RPL6, RPL7, RPRM, RPS11, RPS3, RPS7, RTN3, RWDD4, RYK, S100A14, S100PBP, SACM1L, SAE1, SALL1, SAMD14, SAMD8, SAMTOR, SANBR, SATB1, SAXO6, SCAI, SCAMP1, SCG5, SCN2B, SCOC, SCPEP1, SCUBE1, SDCBP, SEC11A, SEC24B, SEMA3A, SEMA3F, SEMA5A, SEMA6A, SENP2, SENP6, SEPHS1, SEPTIN11, SEPTIN3, SEPTIN6, SEPTIN7, SERAC1, SERINC1, SERINC3, SERTM1, SESN3, SESTD1, SETBP1, SETD5, SF3B3, SFRP1, SGK1, SGSM1, SGTB, SH2B2, SH3PXD2A, SHROOM3, SIN3A, SINHCAF, SIX4, SKA2, SLC12A2, SLC15A4, SLC16A14, SLC22A17, SLC25A32, SLC25A36, SLC27A3, SLC29A4, SLC35A5, SLC35F2, SLC36A4, SLC38A2, SLC39A10, SLC44A1, SLC49A4, SLC4A7, SLC9D1, SLCO1C1, SLF1, SLIT2, SLTM, SMAD2, SMAD3, SMAD4, SMAD5, SMAD9, SMARCAD1, SMC6, SMIM3, SMO, SNAI2, SNAP25, SNAPC3, SNCAIP, SNX14, SNX4, SOCS5, SORCS2, SOX11, SOX8, SPAG9, SPAM1, SPART, SPATS2, SPECC1L, SPICE1, SPIN1, SPIRE1, SPPL3, SPRED2, SPRY2, SPX, SRCIN1, SRGAP3, SRPK2, SRRM1, SRSF3, SRSF5, SRSF6, SRSF7, SS18, ST6GALNAC3, STMN1, STRADA, STRBP, STRN3, STX16, STX1B, STXBP1, SUB1, SUGP2, SULF2, SULT4A1, SUMO2, SUSD4, SWT1, SYNE2, SYNGAP1, SYNGR1, TAB2, TACSTD2, TADA1, TADA2A, TAF1B, TANC1, TAOK1, TASOR, TBC1D12, TBC1D23, TBC1D9, TBKBP1, TBX18, TCERG1, TCF12, TCF20, TCF21, TCF7L1, TCFL5, TCP11, TCTN1, TCTN2, TCTN3, TEAD2, TENM3, TENM4, TET3, TFCP2, TGFB2, TGFBR1, TGFBR2, TGFBR3, TGIF1, THRAP3, THUMPD2, TIA1, TIAL1, TIAM1, TJP2, TLCD3A, TLE2, TLK2, TMED5, TMED8, TMEFF1, TMEFF2, TMEM132E, TMEM154, TMEM184C, TMEM216, TMEM237, TMEM260, TMEM268, TMEM39B, TMEM47, TMEM59, TMEM67, TMEM68, TMEM87A, TMEM98, TMTC2, TMTC4, TMX3, TMX4, TNFRSF19, TNKS, TNKS2, TNPO1, TNRC6A, TOP2A, TOP2B, TOR3A, TP53BP1, TRA2A, TRABD2B, TRAF4, TRERF1, TRIB2, TRIM33, TRIO, TRIT1, TRMT9B, TRUB1, TSPAN3, TSPAN31, TSTD2, TTC21B, TTC27, TTC8, TUFT1, TUG1, TUSC3, TUT4, TWSG1, TXNDC12, UBE2D1, UBE2G1, UBE2R2, UBE2T, UBE2W, UBFD1, UBQLN1, UBR5, UBXN7, UCHL1, UFSP2, UGGT2, ULK2, UNC119B, USP3, USP34, USP54, USP8, UTP6, UVSSA, UXS1, VAMP4, VANGL1, VCPKMT, VEZF1, VPS29, VPS41, VPS4B, VPS50, VWA5A, WAC, WASF3, WASL, WDFY3, WDHD1, WDR11, WDR45B, WDR6, WDR82, WDSUB1, WLS, WNK3, WNT4, WSB1, WT1, WTAP, WWC3, XPA, XPO1, YAP1, YPEL1, YTHDC2, YTHDF2, YWHAQ, YY1, ZBED3, ZBED5, ZBED8, ZBTB10, ZBTB7C, ZBTB8A, ZC3H11A, ZC3H14, ZC3HAV1L, ZC3HC1, ZCCHC14, ZCCHC3, ZDHHC17, ZDHHC21, ZFAND1, ZFP1, ZFP2, ZFP36L1, ZFX, ZFYVE9, ZKSCAN8, ZMIZ1, ZMYM2, ZMYM4, ZMYND11, ZNF10, ZNF154, ZNF177, ZNF184, ZNF2, ZNF227, ZNF248, ZNF25, ZNF260, ZNF266, ZNF280C, ZNF286A, ZNF292, ZNF317, ZNF318, ZNF32, ZNF333, ZNF35, ZNF354A, ZNF354C, ZNF362, ZNF397, ZNF423, ZNF445, ZNF462, ZNF484, ZNF503, ZNF512, ZNF512B, ZNF516, ZNF518B, ZNF521, ZNF529, ZNF550, ZNF568, ZNF608, ZNF609, ZNF618, ZNF623, ZNF644, ZNF711, ZNF713, ZNF783, ZNF814, ZNF827, ZNF93, ZNG1B, ZSCAN12, ZSWIM6, ZZZ3

Column: tables1_ioad103.xlsx-Liver_ClusterC-Symbol
Caption: from one organ than in the samples from the other two organs (Figure 1, **Table S1**)  Click here for additional data file
Genes (1041): A1CF, AAGAB, AASS, AATF, ABCA6, ABCB4, ABCB6, ABCC6, ABCF1, ACAA1, ACE, ACHE, ACOT9, ACP1, ACP5, ACSL5, ACSM3, ACSS1, ADAMTSL2, ADD2, ADGRE3, ADIPOR1, ADIPOR2, ADORA2B, ADRM1, ADSL, AFF1, AFG1L, AFP, AGBL4, AGGF1, AGMAT, AGO2, AGPAT2, AGPAT3, AGTR1, AHCY, AHSG, AHSP, AIG1, AK4, AKAP8L, AKR1A1, ALAD, ALAS2, ALB, ALDH16A1, ALDH1L1, ALDH1L2, ALDH8A1, ALDOB, ALG2, AMMECR1, AMZ2, ANGPTL6, ANK1, ANKLE1, ANKRD33B, ANKRD35, ANKRD9, ANKS3, ANO1, ANP32B, ANXA8L1, AP1B1, AP4B1, AP4E1, APBB1IP, APLF, APOA1, APOE, APOM, APRT, AREL1, ARG1, ARHGAP15, ARL4A, ARRDC2, ARSG, ASGR2, ASPSCR1, ATF5, ATG4D, ATG9A, ATP2C2, ATP5F1E, ATP5IF1, ATP7B, AUP1, B2M, B3GAT1, B3GNT3, BAD, BAG1, BAIAP2L2, BANK1, BAZ1A, BBC3, BBOF1, BCAS1, BCAS3, BCL2, BCL2L1, BCL7B, BCR, BGLAP, BIN2, BLCAP, BLOC1S3, BLOC1S4, BLVRA, BLVRB, BRD4, BRMS1, BSCL2, BSDC1, BSN, BTD, BTRC, C1D, C1QB, C3, C5, C8A, CA2, CALM3, CAPN11, CAPN5, CAPN8, CARD9, CARS1, CASP4, CATSPERQ, CBFA2T3, CCDC149, CCDC174, CCDC34, CCDC51, CCDC85C, CCDC92, CCDC93, CCER2, CCHCR1, CCL16, CD14, CD163, CD226, CD58, CD74, CD82, CDC25B, CDCA5, CDH16, CDHR5, CDK5RAP3, CDKN2D, CDKN3, CDPF1, CDR2, CEBPB, CELF1, CENPI, CENPW, CENPX, CEP104, CEP95, CFAP251, CFB, CFD, CFHR5, CFI, CHCHD7, CHDH, CHMP3, CHRD, CHST15, CIDEB, CIRSR, CITED1, CLK3, CLTRN, CMC2, CMC4, CMIP, CMPK1, CNBP, CNDP2, COG1, CORO1A, COTL1, CPEB4, CPPED1, CRB1, CREBL2, CREM, CRNKL1, CROT, CRYGS, CSF1R, CSNK1G2, CSTF1, CTNNBL1, CTSZ, CUBN, CWC25, CYB5A, CYP2J2, CYREN, DALRD3, DAPP1, DBP, DCLRE1B, DDT, DDX21, DDX27, DDX31, DECR2, DEDD2, DEF6, DENND4A, DERL2, DGAT1, DGAT2, DGKQ, DHCR7, DHRS12, DHRS4, DHX16, DMAP1, DMTN, DNAH12, DNAH8, DNAJB2, DNAJC5B, DNASE2, DNM2, DNTTIP1, DOCK2, DOLK, DPAGT1, DPP3, DPYD, DRC1, DRG1, DTD2, DUOX2, DUS1L, DUSP26, E2F1, E2F2, E2F4, EAF2, EBNA1BP2, EBP, ECE2, ECH1, ECI2, EEF2K, EFCAB11, EFCAB14, EFHB, EFHD2, EHBP1L1, EIF2AK1, EIF3I, EIF5B, EIPR1, ELAPOR2, ELL2, ELP3, EMG1, ENO4, ENTPD5, EPB41, EPB42, EPHX1, EPHX2, EPOR, EPS8L2, ERAL1, ERAS, ERFE, ERMAP, ERMP1, ERN1, ESPN, ESRP2, ESYT3, ETFB, ETNK2, EXOSC9, EXTL1, F10, F11, F13A1, F2, FAAH, FADS6, FAF1, FAH, FAM110A, FAM161B, FAM178B, FAM20A, FAM20C, FAM222B, FAM234A, FAM32A, FAM8A1, FARP2, FARS2, FARSA, FBXO30, FBXO48, FBXW4, FBXW7, FDPS, FDX1, FDX2, FERMT3, FGB, FGF22, FGFR3, FGGY, FHDC1, FHIT, FIS1, FKBP11, FKBP2, FKBP4, FKBP8, FLAD1, FLT4, FMNL1, FNDC10, FOXO3, FOXRED1, FRMD4A, FST, FSTL4, FTCDNL1, FTH1, FTSJ3, FURIN, FYRD1, FZD5, G6PC3, G6PD, GADD45GIP1, GALE, GALT, GAMT, GATA1, GCAT, GCH1, GCHFR, GCLC, GCN1, GFUS, GGTA1, GID4, GINS2, GINS4, GK5, GLB1L3, GLRX, GMPPB, GOLGA3, GP1BB, GP9, GPATCH3, GPKOW, GPN2, GPR107, GPT, GPX1, GPX3, GRB10, GRK2, GRK6, GRTP1, GSDMD, GSTZ1, GTF2F2, GTF3C5, GUCD1, GYPA, H1-4, H2AC12, H2AC14, H2AC20, H2AJ, H2AX, H2BC15, HAGHL, HBA1, HBB, HBM, HBQ1, HCCS, HDAC10, HDAC8, HDHD3, HDLBP, HEBP1, HEMGN, HERC6, HEXA, HEXD, HEXIM1, HGD, HGFAC, HGH1, HHEX, HIRIP3, HJV, HMBS, HMGCL, HMGN5, HMOX1, HNF1A, HOGA1, HPS4, HRH1, HSD17B11, HSD17B14, HSD17B4, HSD3B1, HTATIP2, ICAM1, ICAM3, ICAM5, IDNK, IER3IP1, IFI30, IFI6, IFNAR2, IFRD2, IKBKG, IKZF1, IL1R2, IL23A, IL4I1, INCENP, INO80C, INO80E, INPP5K, IRAK1, IRF3, IRF5, IRS1, ISCA2, ITGA2, ITGA2B, ITGAL, ITGB3, ITIH1, ITIH2, ITIH3, ITIH4, ITPR2, ITPR3, ITSN2, IYD, JAK3, JOSD2, KBTBD3, KBTBD4, KCNH3, KCNN4, KCTD21, KDM4C, KEL, KHNYN, KIAA1671, KIAA2012, KIF4A, KIFC1, KLF1, LAT2, LAX1, LBR, LCN2, LCP1, LCP2, LDLRAP1, LEMD2, LETM1, LGALS3BP, LGALS4, LGI4, LIN37, LIPC, LLPH, LMO2, LOXL3, LPCAT3, LPCAT4, LPIN2, LRMDA, LRP2BP, LRR1, LRRC45, LSM12, LTC4S, LYL1, LYN, MACO1, MAFG, MAK, MAMDC4, MAMLD1, MAN1C1, MAN2B1, MANEA, MAOB, MAP2K3, MAPK13, MAPK14, MARCHF2, MARCHF3, MARCHF8, MAT1A, MBLAC1, MCM3, MCM5, MCOLN2, MED7, METTL27, MFSD12, MFSD2B, MIB2, MICALL2, MIIP, MLXIPL, MMAA, MMAB, MMACHC, MNMIP1, MOB1B, MOCS1, MOGS, MON1A, MOSPD1, MPEG1, MPG, MPIG6B, MPLKIP, MPND, MPP1, MPST, MRPL22, MRPL41, MRPL55, MRPS26, MRPS30, MSH5, MSRA, MST1, MT1E, MT2A, MTF1, MTR, MTTP, MTX2, MVD, MXI1, MYBBP1A, MYBL2, MYH14, MYO1A, MYO3A, MYO5B, MYO7A, MYO7B, MYORG, N4BP3, NAAA, NADSYN1, NAGS, NAIF1, NAPRT, NAT1, NATD1, NCAPH2, NCBP2AS2, NCKAP5, NDUFAF2, NEFH, NFE2, NFIX, NFKB1, NFX1, NHEJ1, NHERF1, NINJ1, NMRAL1, NMT1, NOC2L, NOL12, NOSIP, NPRL3, NR1H3, NR1H4, NR5A2, NSDHL, NSUN5, NT5C, NUCKS1, NUDT8, NUP42, NUP50, NUPR1, NXF1, OCEL1, ODAD1, ODAD3, ONECUT2, ORC5, ORM1, P2RY6, PABPC4, PAF1, PAH, PALM3, PAPLN, PARP12, PARVB, PARVG, PATJ, PBLD, PC, PCK2, PCNX3, PCYT1A, PCYT2, PDAP1, PDE6C, PDE8A, PEMT, PET100, PEX10, PFKFB1, PGAP6, PGLYRP1, PGPEP1, PHETA2, PHYKPL, PIAS1, PIGM, PIGO, PIGQ, PIGW, PIK3AP1, PIK3C2G, PIK3CD, PKHD1L1, PKLR, PLA2G1B, PLEKHM1, PML, PNKP, PNP, PNPLA2, PNPLA6, POC1A, POLD1, POLD4, POLR1G, POLR2J, POP4, POR, PORCN, PPAN, PPARA, PPCDC, PPOX, PPP1R13L, PPP1R3E, PPP2R5A, PRAM1, PRDX2, PRKCQ, PRODH, PROSER2, PRPF6, PRR5, PSMB10, PSMB8, PSMD1, PSMD11, PSMD4, PSME3IP1, PSMF1, PSMG3, PSPH, PSTPIP1, PTGR1, PTGS1, PTH1R, PTK2B, PTPN6, PUS1, PUSL1, PYCARD, PYCR1, QPRT, RAB29, RAB32, RAB3IL1, RAB43, RAB8A, RABGAP1L, RAD23A, RAD9A, RALBP1, RANGAP1, RAP1GAP, RARRES2, RASD1, RASSF7, RB1, RBKS, RBP4, RCL1, RECQL4, RECQL5, RELT, REX1BD, RFESD, RFFL, RGN, RHAG, RHOV, RIDA, RIOK2, RIPOR3, RMDN3, RNASE4, RNASEH2A, RNASEH2C, RNASET2, RNF123, RNF128, RNF167, RNF43, RNPEP, ROGDI, RP9, RPL22, RPP21, RPP38, RPS6KA1, RPS6KB2, RRBP1, RREB1, RRP1, RRS1, RSAD2, RTF1, RXRA, SAMD9, SAMHD1, SCD, SCN2A, SCP2, SCRN2, SCT, SDC4, SDE2, SDF2L1, SEC22B, SEC61A1, SEC62, SELPLG, SEM1, SEMA4G, SEMA6B, SEPHS2, SEPTIN4, SERPINA5, SERPINC1, SERPINF2, SERTAD3, SESN2, SF3A1, SF3B5, SHMT1, SHPK, SIAH2, SIGLEC5, SIVA1, SKA3, SLC12A6, SLC12A8, SLC13A3, SLC13A4, SLC14A1, SLC15A1, SLC16A13, SLC19A3, SLC22A11, SLC23A1, SLC25A13, SLC25A15, SLC25A20, SLC25A21, SLC25A25, SLC25A37, SLC25A38, SLC25A39, SLC25A42, SLC27A5, SLC29A1, SLC29A3, SLC2A9, SLC37A2, SLC38A3, SLC38A5, SLC39A14, SLC39A5, SLC40A1, SLC43A2, SLC46A3, SLC4A1, SLC50A1, SLC67A1, SLC6A14, SLC6A9, SLC71A2, SLC7A5, SLC7A7, SLC9A8, SLFN14, SLX9, SMAP1, SMAP2, SMIM10, SMIM24, SMOX, SMPD2, SMPDL3B, SNPH, SNRNP25, SNRPD3, SNRPF, SNX22, SORD, SOX6, SP110, SP140, SPECC1, SPNS1, SPTA1, SPTB, SQOR, SREBF1, SREK1IP1, SRM, SRXN1, SSH1, SSX5, ST3GAL4, ST3GAL6, ST6GALNAC6, STAB2, STAM, STAP2, STEAP3, STIM1, STK11, STK17A, STOML3, STPG4, STRA8, STX5, STXBP2, STXBP3, SUGP1, SULT1A1, SUPT6H, SURF6, SUSD1, SUSD2, SUSD3, SUV39H1, SVIP, SVOP, SYCE2, SYNJ1, SYNJ2, TAF12, TAF3, TAF6, TAL1, TBC1D17, TBC1D30, TBX10, TBXAS1, TCEANC, TCF19, TCIRG1, TCP11L2, TDRD10, TECPR1, TENT5A, TENT5C, TFRC, THAP5, THPO, THYN1, TIGD2, TIMM21, TINF2, TIRAP, TK1, TK2, TLCD1, TLR6, TM7SF2, TMC8, TMCC2, TMEM135, TMEM140, TMEM150A, TMEM150B, TMEM192, TMEM232, TMEM238, TMEM256, TMEM63A, TMEM86B, TNNI2, TNRC6B, TOE1, TOR1B, TP53I13, TP53RK, TPCN1, TPRA1, TRAK2, TRANK1, TRAP1, TRIM10, TRIM21, TRIM66, TRIQK, TRIR, TRMT2A, TSPAN32, TSR3, TSSK3, TSTD3P, TTLL12, TTYH2, TUBA4A, TUBB1, TUT1, TWNK, TXN, TXNDC11, TXNDC17, TXNL4B, UBA7, UBAC1, UBC, UBE2F, UBE2G2, UBE2L6, UBE2O, UBE2S, UBE4B, UBN1, UBOX5, UBR7, UBXN2B, UCP2, UFD1, ULK1, UMAD1, UNC13D, UPB1, UPF2, UQCC2, UROC1, UROD, UROS, USE1, USP15, USP27X, USP35, USP4, USP7, UTP23, VPS13A, VPS13D, VPS16, VPS33B, VPS39, VSIG4, WDFY4, WDR20, WDR24, WDR74, WDR81, WDR89, WFDC2, WFIKKN1, WHRN, WNK4, WWP1, XDH, XPO7, XYLB, YBEY, YIF1B, YPEL3, YPEL4, ZBTB37, ZBTB7A, ZBTB7B, ZC3H12D, ZCCHC17, ZDHHC14, ZDHHC5, ZFAND2B, ZFHX2, ZFPM1, ZFYVE19, ZGPAT, ZKSCAN5, ZNF142, ZNF180, ZNF182, ZNF274, ZNF526, ZNF668, ZNF692, ZNF775, ZNF830, ZPBP

Column: tables5_ioad103.xlsx-GenesInCluster-Symbol
Caption: terms. These terms were mainly involved in energy generation and protein synthesis (Figure 3B, **Table S5**)  Click here for additional data file
Genes (437): ACADM, ACBD3, ACLY, ACSL4, ACTG1, ACTR10, ACTR2, ADAT2, ADO, AEBP2, AGGF1, AGO3, AGPAT5, AHCYL1, AKIRIN1, AKR1B1, AP3S1, ARF1, ARF4, ARPC5, ARPP19, ASB8, ASXL2, ATAD1, ATF1, ATG12, ATP23, ATP5MC3, ATP5MG, ATP5PB, ATP6V0E1, ATPSCKMT, BCLAF1, BCLAF3, BECN1, BET1, BEX4, BIRC2, BLZF1, BRCA1, BRD7, BRK1, BTBD10, BTF3, BTG1, CAB39, CALCOCO2, CAND1, CAPRIN1, CAVIN2, CCDC117, CCDC43, CCDC82, CCT2, CCT4, CD164, CD9, CDC23, CDC6, CDK17, CEP57, CFAP20, CFL2, CHCHD3, CHMP5, CKS1B, CKS2, CLIC1, CLIC4, CLINT1, CLOCK, CLTA, CLTC, CNOT7, COMMD8, COPS5, COQ5, COX7A2, CPSF6, CSDE1, CTDSPL2, CYCS, DAZAP2, DBF4, DCK, DCP1A, DCPH1, DCTN4, DCUN1D1, DEK, DENR, DEPDC1B, DHX15, DIABLO, DLGAP5, DNAJB9, DPM1, DPP8, DYNC1LI1, E2F5, EEF1A1, EEF1B2, EFR3A, EIF1B, EIF2S1, EIF2S3, EIF3A, EIF4A1, EIF4E, EIF6, ELOC, EPS15, ERGIC2, ETF1, ETFA, F2R, FAM114A2, FAR1, FBXO3, FKBP3, FNBP1L, FXR1, FYTTD1, G3BP2, GABARAPL2, GABPA, GART, GATM, GDE1, GET1, GLIPR2, GLOD4, GMNN, GNE, GNG10, GOT1, GPBP1, GPBP1L1, GPR50, GPSM2, GSR, GTF2E1, GTF2H1, H2AZ2, H3-3B, HADH, HDAC2, HDHD2, HIKESHI, HINT1, HMGN1, HNRNPC, HNRNPF, HNRNPR, HP1BP3, HSD17B12, HSPD1, IDH3A, IGBP1, ING2, INIP, INO80D, INPP5F, INSIG2, IPO11, IPO7, IREB2, ISCA1, ITGB1BP1, JAK1, KARS1, KDM6A, KDSR, KGD4, KPNA2, KPNA3, LDHA, LEO1, LNX2, LSM5, MAD2L1, MAPK1IP1L, MAPKAPK5, MAPRE1, MARCHF5, MCFD2, MCM6, MDH1, MED21, METAP2, METTL9, MFAP1, MFSD1, MIMS1, MKLN1, MLLT10, MMADHC, MORF4L2, MPC1, MPC2, MRE11, MRFAP1L1, MRPL50, MTIF3, MTMR12, NAA35, NCBP2, NDFIP1, NDUFA12, NDUFB5, NDUFB6, NDUFC1, NDUFS2, NEDD8, NGLY1, NOP16, NR1D2, NRAS, NSA2, NTPCR, NUDCD1, NUDT21, NUFIP2, NUP160, NUP54, NUP58, NVL, OAT, OAZ1, ODC1, ORC6, PAIP1, PAK2, PALS1, PAN3, PBK, PCNP, PCTP, PDCD10, PDCL3, PDIK1L, PDLIM5, PFDN1, PHF5A, PHOSPHO2, PICALM, PLP2, PNPLA8, POGLUT2, POLD3, POLE3, POLE4, POLR1F, POLR2D, POLR2G, POMP, PPA1, PPFIBP1, PPIA, PPID, PPM1A, PPP1CB, PPP1R12A, PPP1R15B, PPP2CA, PPP2R2A, PPP4R3B, PRDX3, PRKAR2A, PRPS1, PRXL2A, PSIP1, PSMA1, PSMA2, PSMA4, PSMA6, PSMB2, PSMB5, PSMB7, PSMC6, PTBP3, PTPN4, PUM2, QTRT2, RAB1A, RAB21, RAB5A, RAB6A, RABEP1, RAD21, RAD51AP1, RAN, RBBP8, RBX1, RCN2, RESF1, RFC3, RHOA, RIF1, RILPL2, RLIM, RMI1, RNF113A, RNF115, RNF19A, RNF2, RNF20, RNF38, RNF8, ROCK1, RPAP3, RPE, RPL11, RPL17, RPL30, RPL39, RPL7, RPL8, RPL9, RPP14, RPS12, RPS23, RPS27A, RPS3, RPS4X, RPS4Y1, RPS8, RSL24D1, RSRC1, RSRC2, RTN4, RTRAF, RWDD1, SACK1D, SAR1A, SARNP, SASS6, SBDS, SCCPDH, SCOC, SDHD, SEC11A, SEH1L, SELENOF, SERBP1, SERTAD2, SF3B5, SHCBP1, SKIC8, SKP1, SKP2, SLC25A5, SLC25A51, SLF2, SMAD5, SMARCA1, SMARCA5, SMN2, SMS, SNAP23, SNRNP27, SNRPB2, SNTB1, SNX2, SNX5, SOD1, SP3, SPART, SPC25, SPPL2A, SRI, SRP14, SRSF3, SSR1, ST13, STAT1, STK26, STMP1, STRAP, SUB1, SUCLA2, SUGT1, SWI5, TAF7, TALDO1, TBC1D15, TBCA, TCP1, TIMCC, TIPIN, TJP2, TMCO1, TMEM170A, TMEM186, TOMM5, TPMT, TSC22D1, TSC22D2, TSC22D3, TSFM, TSPAN13, TXN, UBE2Q2, UBXN4, UBXN8, UHRF2, UPRT, UQCRFS1, UQCRH, USP14, USP48, UTP6, VDAC2, VKORC1L1, VPS29, VPS35, VPS4B, WAC, WAPL, WDR26, XBP1, XTBD1, YTHDF3, YWHAB, YWHAQ, ZBTB11, ZBTB35, ZBTB44, ZBTB6, ZC3H15, ZMAT2, ZNF207, ZNF326, ZNF367, ZNF644, ZNF800, ZZZ3
